Paper: PMC4494929
Gene lists read by software from the paper's tables and supplementary files (Rummagene). Names were converted to human gene symbols, whatever the organism studied; row order is not kept.

Column: oncotarget-06-12156.pdf-6-S100A11
Genes (8): ATG10, BCL2L13, BNIP3, DRAM1, IGFBP2, LAMP2, MDC1, PDCD4

Column: oncotarget-06-12156-s001.pdf-4-Gene_Symbol
Caption: (Fig. 1C–1E). The efficiency of TSN knockdown was evaluated by western blotting (Fig. 1C, **Supplementary Fig. S1A, S1D**)
Genes (10): ATG10, ATP6V1F, BCL2L13, BNIP3, DRAM1, IGFBP2, LAMP2, MDC1, PDCD4, S100A11
